Paper: PMC8799529
Gene lists read by software from the paper's tables and supplementary files (Rummagene). Names were converted to human gene symbols, whatever the organism studied; row order is not kept.

Column: v1.xml-TABLE_1-Molecule_name
Genes (16): ALOX5, CEP131, CREB1, HSF1, LIMK1, LSP1, MRTFA, NCOA3, NELFE, PABPC1, PARN, PDE4A, RBM7, RPS6KA3, SRF, TAB3
